Source: Rummagene, which extracts columns of genes from supplementary tables. Genes are given as human symbols even where the study used another organism, and not in the table's order.

Genes (5): NTF4, NTF3, VEGFA, NGF, BDNF
Column: 41598_2020_Article_79080.nxml--TF
Caption: confirmed by the results of the Egger’s test (see Supplementary Fig. S4 and Table **1**)  Summary of comparative outcomes for measurements of neurotrophic factor levelsHedges g (95% CI)BDNFNGFNT-3NT-4VEGF

Paper: PMC7794512
